Paper: PMC9388741
Source: Rummagene, which extracts columns of genes from supplementary tables. Genes are given as human symbols even where the study used another organism, and not in the table's order.

Column: fendo-13-910934.nxml--Target
Caption: the PubMed database and further confirmed those bone and fat metabolism-associated targets, presented in **Table 4**  Bone and fat metabolism related validated targets of miR-148-3pDNMT1IGF1MAFBKDM6BWNT1WNT10B
Genes (6): DNMT1, IGF1, KDM6B, MAFB, WNT1, WNT10B
